Paper: PMC4796817
Source: Rummagene, which extracts columns of genes from supplementary tables. Genes are given as human symbols even where the study used another organism, and not in the table's order.

Column: srep23162.nxml--Gene_Name
Caption: ITB in at least one set of iTRAQ experiment. Twenty proteins were underexpressed and **4**  List of the overexpressed proteins in macroscopically affected colonic mucosa of patients with CD with respect to that in ITBRAB1AALDH2TUBA3CLUMIGHG4VCLCLTCFCGBPTXNMYLKCASTVDAC1ADH1AMYH14SPTBN1HNRNPABXRCC6KRT6BTPM2TUBBKRT2MYH11GSNTPM1SCP2AGR3GAPDHRDXRPN2HLA-AETHE1FGANME2ORM2TAGLNHNRPDLZG16TUBB6CHGALGALS1C19orf10FASNHBE1
Genes (42): KRT2, TPM2, ETHE1, FASN, CAST, MYLK, TPM1, TUBA3C, MYDGF, GSN, HLA-A, RAB1A, RDX, AGR3, KRT6B, FGA, MYH14, HNRNPAB, TUBB6, CLTC, LUM, HBE1, SPTBN1, VCL, TAGLN, SCP2, TXN, ORM2, RPN2, HNRNPDL, CHGA, LGALS1, XRCC6, GAPDH, TUBB, FCGBP, NME2, ADH1A, VDAC1, ZG16, ALDH2, MYH11
